Paper: PMC4627980
Source: Rummagene, which extracts columns of genes from supplementary tables. Genes are given as human symbols even where the study used another organism, and not in the table's order.

Column: 40064_2015_1354_MOESM2_ESM.docx-0-Sample_Location_and_Identification
Genes (6): SDCBP ST7 CRYBG1 MMP11 DENND2B CD82
